Paper: PMC9606365
Gene lists read by software from the paper's tables and supplementary files (Rummagene). Names were converted to human gene symbols, whatever the organism studied; row order is not kept.

Column: 42003_2022_4073_MOESM4_ESM.xlsx-S1-Unnamed_6
Caption: “Methods”. We found on average 1130 variants significantly enriched across the five folds (Data **S1**)  Supplementary Data 1-13
Genes (2225): COQ9 ALPP ENO2 ATP6V1F ASPH GTF2H3 CBLIF SERPINA1 BRWD3 FURIN ARHGAP24 FMO3 CLIP2 MARCHF7 ZNF786 INTS6 NDUFS1 IDH1 OFD1 NDUFAF1 ZNF717 NARF ASH1L CLSTN3 SLC9A3 SERPINE2 TCERG1L LRSAM1 ZXDB TTC12 USP28 ZNF93 VEGFC PIK3C2A HAUS8 ZBTB11 MYO5B PADI4 MMS19 POLG CRTAC1 DNMBP HOXD11 SPATA31E1 GIGYF2 ZNF140 MYO16 NIPBL RPS6KA3 LCN8 SHOX2 ZNF711 CIZ1 FZD9 INAVA EYS GARIN5B VCX RPGR TLE2 MRPS33 KIAA1614 CHI3L1 CES1 TSPAN17 TRIM48 VSTM2L MAP7D3 RFX6 NIBAN1 TIMM44 DNAAF2 CYP4F12 PFDN5 OSBPL1A SLC51A FAM163A GRIN2B TEAD2 PAGE1 SPTA1 PFKFB4 SBNO2 MXRA5 FH RPE65 ZBED3 USP2 VWA3A IMPACT THSD7A EXOC6 DPCD MAPK8IP1 GUF1 PLEK CAPN14 WNK1 UFM1 NPHP1 RHCE TASOR2 ATXN1 TACC2 FYB2 GPRC6A CHRNA4 SYNE1 ZNF98 SLC35E2B FRY NBPF1 ABCA12 MPEG1 HMGA1 EID2 PDE4A UBE2D1 SH3KBP1 CYP2A7 AGL POTEF VCX3B SIAE LTF LILRA4 TMEM200C RNF207 CHCHD3 SMARCA4 USP17L7 BRSK1 GAA IL6 UBTFL1 NFE2L2 DAZAP1 PODN CCDC70 TCF7L1 GRTP1 RRP15 CD164 HNF1A MRPL27 SLC3A2 LYG2 ZNF700 PASK DOK7 WTIP POLD1 VLDLR NPAS2 ATL2 GARIN2 ASCC1 OR10A5 ADRB2 ETFA NEU3 RAI1 SLC2A9 IRAK4 PTPRD GATD1 ELOA SLC24A2 MUC16 NLRX1 EFHC1 SLC38A6 ZNF257 SHROOM4 LOXL2 IGSF5 CKB ARFGAP2 KANK2 SLC11A1 DENND1A ARHGEF6 MAP1A KCND1 H1-5 NCOA3 TBCD FAM90A10 FUS ABCG5 MUC17 C1orf21 SPATA31D4 TERT SLC6A13 DSPP POTEM TECR TPI1 SLC16A1 SGSM2 TM4SF19 DDHD1 CD93 ANGPTL6 UTP14A RAD51AP2 GFM1 GABRE TMEM236 MAOA ESX1 ATP6V1B1 UNG ADGRA3 APBA2 OR4F5 NCKAP5 TAF4 DMRT1 SLC25A17 MED12 ETV6 ESRP2 DCTN5 SLC9C1 WDHD1 SNRNP48 NFATC2 AGPAT2 ACTR10 SMARCC1 AFAP1L1 NOTCH1 TTC28 MAML2 SCAPER IL17RA ARMH4 SYTL5 GRK4 CEP128 LIPI CRAT CTF1 KCNG4 APOD REL CRPPA FAM20A FOXG1 FSIP2 ASPM LSM14A CPZ ESPN ZNF568 CHD5 HES3 ATP8A1 SURF1 MAP2K7 RPL22L1 C20orf96 PTPRQ LTBP1 RNF151 MSH2 MON2 C19orf12 TIAM2 SCNN1D OR8G1 NDUFA10 ZAN SHB SDHA DNAAF4 COMT ANKRD18A HOXA4 DCTN2 GTF3C6 TOMM7 CCNB3 DPH1 CD2BP2 MAP2K3 MYO1F ZIC4 NHSL3 UEVLD RBMX EPHA10 ACSM3 CHTF18 EPS15 RAB38 TEDC2 MAGIX AP3B1 SLC39A11 RHPN2 KPNA4 LDHB OR51V1 EML2 GCSH AGAP6 E2F5 EIF3J USP11 ALOX12B BPTF DBNDD1 FHAD1 NBPF6 CPAMD8 PRAMEF13 ANK2 WASHC2A ZNF83 ATG5 SPICE1 RABGEF1 NEMP2 CIMIP5 EXO5 ITK ARHGAP4 PDHA2 PABPC3 ARID3B PTPN14 SYNPO UPK3BL2 TMEM79 LRFN4 OR4C46 KLHL17 FCGR3A USF2 DLGAP3 ZNF638 SPATC1L GAK DPP6 ANO5 SIDT1 ZNF208 UGT2B17 COL17A1 CMYA5 DPH6 TRPM4 SEPTIN7 NLGN3 GEMIN4 STRC BNIPL AOAH CFAP100 KCNIP2 ZBP1 GOLGA8T PTEN CARS2 POLA1 ATPAF2 KATNB1 PRUNE2 NBPF20 ABI1 TMPRSS3 VPS13C PPDPFL ABCA3 LRR1 KIF23 MTMR3 NUTM2E INTU CHRM2 COPS6 BRCA1 IST1 ADGRE1 ZNF442 ZNF79 RBM33 MYBBP1A POU2F2 ATP5F1A SOX21 TMEM14B CLCNKB KRT38 CRISP2 SUN2 UFL1 NUP153 TPM1 CEP290 PPP4R1 AKAP11 FAM86B2 OPN4 AGO4 MED12L HOXD8 C12orf57 NDUFB10 NMUR1 LRRC37B DCLK3 SPINT2 KRT17 KRT13 AMPD3 MRPL38 CEMIP PARP14 LONRF3 CD207 PLIN4 GPER1 KNDC1 PSMA6 SPATA31A3 SLC44A5 R3HCC1L FGF22 MCM6 SPATA25 DNAH1 MYPN LYRM2 ARHGDIB C8B CRB2 VCL RBM46 NANOG TSPAN12 ZNF418 FMNL2 PARVB KANK3 USP4 SPOCD1 EBNA1BP2 ABCA9 ADAR LPIN2 MAGEE1 OGDHL COL4A4 ZSCAN1 C16orf96 INTS15 FOXE3 PYGO1 SRARP SLC14A2 FAM193A CLCA1 MBD5 ZNF804B ERAP1 SLC35G6 TBPL2 TBL3 CBX3 LIPC DLX6 KIF6 BCAM KRT27 TCEAL6 MYH14 DDX49 ZNF260 PDIA2 DCAF17 KNG1 C7orf57 ECM1 ZNF875 GJA1 INTS4 POM121C SGCG PTGS1 LEPR PTF1A CCDC116 OR56B4 RPL10A BPIFB1 ARL17A LHPP PSG6 TRIOBP CEP135 BMP5 C10orf71 ZNF215 ZNF705G NKX2-3 EDA TRPM1 DPYSL4 HGFAC XPO4 TMPRSS11D EXOSC6 SFT2D3 MYO5A SPRR2E FAM153A ORC6 SELPLG GLCCI1 NGEF MPP2 FAM193B MVK BNC2 CRYBA1 ADGRE5 TRUB2 CYP4F8 GKAP1 AP3D1 RNF103 CSN3 TOP6BL APCDD1 CCDC80 FAM120C GOLGA6L10 POMC KRABD3 ZNF688 FIG4 PPP2R2A CNBD1 SKA3 MED15 OR51G1 GDAP1 SNTG2 COMP CHRNE ACSF3 CATSPER4 SHLD1 GOLGA6C CAVIN3 DPPA4 POM121 FANCI WDFY2 SYF2 ARAP3 SLC47A2 IL9R RUNX1 SIGLEC16 CTTN BGN FAM110C ACSM6 SCN11A SLC2A2 NCBP3 ABCC4 SNX10 GOLGA6L4 EGLN1 PTPA POTEB3 INTS1 DRC10 GOLGA8A SLC43A1 ANKS1A SI OR1N2 RGS7 PCDHGA8 MTPAP PRDM2 YES1 NES FNTA CYP21A2 NPDC1 SOX5 PCSK6 CEL ACAT1 XPNPEP3 STRN3 DENND4B CRIPT RENBP YTHDF2 EPB41L4A RAB40AL AGAP1 FAM186B GOLGA6D ATXN7 IGFBP2 ANKRD65 GOLGA6L9 PDLIM5 STRA6 MICAL3 TAF8 TNK2 BPNT2 MIEN1 SLCO1B1 ZNF667 SECISBP2L ALG9 GARIN1A HES7 RTTN USP17L2 EOLA1 SIMC1 CRYBA4 TSPAN32 TAGAP FCMR COBL ATG3 RPL23A NPFFR1 MASP1 ABHD5 NT5C3A FRMPD1 FABP2 ANKRD26 PLG SLFN13 IL1RAPL1 EIF2B4 TRIO TBP RBM28 MAPK13 CDH23 SLC2A5 AHSP SACS SHF DNAI4 SYDE2 MISP SH2B1 SLIT3 GRPR SEC23B HTT CLEC18A KLC3 MTRR FLT4 BBS4 CFAP97 CACNA2D3 TBX2 RTBDN FANCL LLGL2 LCAT PWP1 CCL8 HLA-DRB5 TMEM255B ZNF304 FAM217A STX7 SOX4 GDF7 ZNF692 DYRK4 DLGAP5 TUBA8 PSD4 ZNF99 PRKCSH NHERF2 RILPL1 F12 NOTCH3 INO80C LUC7L3 SCN9A ADAM9 RPS12 RCC1L KRABD5 CHADL SMAD3 POTEG BRWD1 RUSF1 POTEH THEM4 COG6 SEMA3E B4GALNT3 PCNX2 BZW2 ANAPC10 KCNMB3 HPR CCDC39 MBD3L5 OR1K1 ARSL ANKRD36B GPC1 AK9 CEP57 HCN2 CDH2 GRM6 NHS ZNF469 SLC25A23 COPZ2 CYB5R2 ATM UPF2 NKX1-1 ADCY10 CD99L2 TATDN1 UBR2 TMCO1 NLRP12 KIF19 KIAA1586 SMOC1 CACNA1S SERPINF1 IL13RA1 RPS23 MYO1G FGF12 ERFE TARBP1 SULT1C2 USP17L3 TSPY1 GRIA3 FTSJ1 NOP58 NPIPB12 TRIT1 VAMP5 NAAA RNF181 HOMER3 LIPK ANKRD36 NELL2 SLC35A2 SLC15A1 BTBD2 MEGF8 CATSPERD ATG12 SLC7A10 ANKRD30A HEATR1 SMIM24 RAPSN VWA5B1 OPA1 BRAF NOP9 SMPDL3A C7 WAPL ADGRB3 KCNQ5 SH3BP2 GTF3C5 CCER1 CDAN1 NLRC3 LYPD3 BAP1 TFAM GLB1L3 EXOSC10 COQ8A BLTP2 PPIAL4C CALR3 HERC2 NME4 RALGDS KIAA2012 MMP1 SENP5 PHOX2A CDH4 NR5A1 ADCY4 MACROD2 ANO4 MAPKAPK3 MAPRE3 ADAMTS2 BRI3BP ALG13 ALPG BLTP1 DNAH2 RABGAP1L IFNA17 TLK1 MAK16 EBF1 GOSR1 FBN3 GK COL4A3 HPD SFI1 FANCA FBXL4 PROKR2 TMCO2 KRTAP10-6 DHX57 IFT22 LRRC23 NRIP2 BIN1 NACA AEBP1 TMEM132C USP17L8 DNMT1 NBAS SGCA RBM23 NEIL3 PMS2 NDUFA12 SPMAP2L DLX4 BOC RAB28 MLKL SPATA31H1 CIMIP2B LARP4 SPATA31D3 SLC6A2 PI4K2A ATP6V0B FOXI3 CC2D2B NF1 TRAPPC9 ZNF727 TXLNG KCTD9 BDH2 ATP6V0A4 PEPD SEPTIN5 CCDC83 MAP1S OBSCN IFT140 FDX1 MAGEB10 LACC1 TRDMT1 NAE1 WDR35 TUT7 VCX3A PSMB11 P4HA3 STAG3 SMG7 POLRMT GSE1 NELL1 FAM162A SART3 ZNF92 ALK LIN9 C9orf153 RNF186 GANC LRP1B KIRREL1 DEF8 ZNG1A OR2T27 TMEM154 ELOVL3 ZNF541 SCGN CFAP92 TRPC4 DGLUCY JUND PHEX ZMIZ1 RAN ZP2 HUWE1 ZNF729 ZNF778 GAN C9orf85 DUOX2 CAPZB ERAP2 NRBP2 MS4A15 CASP9 RANBP9 BCAP31 BMPER RAVER1 ANKRD13C LAMB3 SPHKAP KCNQ4 SUPT20HL2 INF2 MS4A13 CFAP44 LIPT1 NBPF8 HIP1R CPNE5 C8orf74 NUDT9 ATP8B1 DKK1 PCDHB7 EPB41 HRCT1 COL2A1 KLF10 TRPM2 ZFYVE26 DRC8 NPAT AHNAK2 SYTL2 GUCY1B1 RAB2A ZNF839 WWOX MAGEB16 LRRC43 KLK3 ATP2C2 SHC3 RP1L1 AGA WDR36 PHLDB1 PTN SC5D BMAL1 CADPS MRPL51 BCL2L2 NUCKS1 ZNF81 NUAK2 TSHZ1 NUTM1 ADAMTS6 CSGALNACT1 BEST2 G2E3 TAL1 CP MAP2 DHDDS MYB RAD51AP1 OR1J2 STMN3 POLE4 MAGEC1 PSD3 SMARCAL1 TBC1D24 UBQLN4 BTN2A2 ZNF675 ZNF274 FBXO40 NPC1L1 GPR171 CNTFR FAM3C PPM1F ALDH3A2 SERINC1 CUL9 MNX1 AQP12A RAB34 KDM2B NXPE2 IRAK3 INA ACTA2 SETD1B TYRO3 SEMA4B PRAMEF10 CDK11A ASIC2 PHKA1 COL7A1 ALDH2 TRPC6 IQGAP2 GNA12 TRAK1 LDB3 ZNF587 CCT3 PRDM9 FMR1 CENPT IRAK2 ACAP2 G6PD LMTK2 HTATIP2 REC8 CACNA1H VRTN DRC2 TAF1B TMEM143 SEC14L2 ANKRD36C FBRS ALG1 PLXNB2 C1QTNF12 CEP112 OR8G5 CIMIP2A THRB ALAS2 ENKD1 TMEM39B VIPR2 NBPF12 LOC728392 PALB2 ART5 NSD2 DYNC1I1 RGS16 EPRS1 CD101 SIPA1L1 APOB SHC2 DNAI3 HNF4A NUTM2F SRD5A1 PRKAG3 SERPINB10 COL20A1 EEF2K CEP41 IQCF1 NPIPB3 PTPRH CCNO LRRC37A2 GRAMD4 SMIM7 HK2 LAMC2 MINK1 ZIC5 ADGRA1 UNC5B PDILT ZNF285 NOS1AP C5orf22 IL36RN ZNF586 GFRA4 LMF1 ANGPT1 CRYZL1 PRCD ZNF28 TRIM64 WFIKKN2 GUCY2F DOCK8 ALMS1 PKD2 ZFHX3 ZNF320 DDX55 GOLGA6L22 DAP3 MAP4K5 PDLIM3 APC2 PLCG2 OXCT1 SLC26A9 ASMTL SMARCA2 ANKRD22 SLC5A5 JAZF1 GPR42 IFFO2 NUP85 CYB5R5 ADGRE2 CCM2 IGSF9B HOXC12 MTMR1 PAOX FAAP24 USP47 ZZEF1 TPSB2 PHKA2 DCC SCAF8 SSBP2 DCHS2 MPDZ CCDC171 LAMA5 RET FBXO34 ARHGEF18 DYNC1H1 OR5F1 FAM90A26 IPO11 COL13A1 PWWP2A PAPSS2 SAXO5 SOX1 ANKMY1 ZNF880 CCHCR1 TFEC FGFR3 CFL2 ACSM2A PKM SLC17A9 MYO15B RNF213 MAP1B PLEKHA1 TENM3 COL4A6 ZNF106 TGM7 ABCA6 HGSNAT MEOX2 PKHD1 FAT2 FBXO46 PLEKHG3 CEP85L FKBP6 CFP OSBPL9 CFAP74 ITPKA GPI PKD1 ME1 IQSEC2 PIK3CG ADAM33 KIF1C C2CD3 SPG11 EXD3 CIMIP2C TRIM42 XRCC3 FRMD1 SDHB DENND3 USP35 SLC5A11 VPS13B FRMD5 APC MCUR1 PCTP ASB13 TMTC4 TTR CCDC90B CSF1R CPS1 NRIP3 OR2M7 ATP5IF1 C2CD4D UNCX USP17L10 CRELD2 LIAT1 OR5L1 DGKZ RRBP1 REV3L TDRD12 SOCS2 TRPV4 TEX38 MYLK2 NAXD ZNF646 TRPC3 CCDC175 GRIN1 PPRC1 LYST PPARGC1B KRTAP24-1 GOLGA6L2 PCDH11X RIN3 CAPN12 KLF3 CYLC2 NTRK1 TGM4 ATP6V0A2 SMPDL3B RBM12B AFG3L2 C1orf116 PRRC2B NEIL1 ERMP1 SLC18B1 OTOG NYAP2 RTEL1 ZNF41 PRR23C ZNF57 TAF1 CD177 AGAP3 ITGA4 APOL4 STK39 CHL1 ATXN3 RP9 TRPV3 CLEC1B NEK2 EHBP1L1 LECT2 SQOR TMPRSS6 RYK HAS1 OLFML2A GOLGA6L6 KRTAP4-7 ZDHHC15 PLEKHG1 ZNF878 NBPF10 LENG8 NCEH1 HEXA FAM47C ALG10B TCF7L2 DRD4 ZMYM6 ROBO3 MAGEA11 DNHD1 KAT8 BRF2 TRIM72 F10 POTEI TCAF2 MDK DNASE1 BLM XPA FOXD4L3 PRTFDC1 MYBPC1 GYG1 TENM4 RPL14 FAF1 FAM117B FOXD3 SLC5A3 ONECUT3 PTPN13 MRPL22 PDXK B3GNT3 SLC24A3 CELSR2 SIX4 PLTP GDF9 SPDYE6 MEN1 VSIG4 ASCC2 ALDH4A1 U2AF2 ZNF439 ZC3H18 HTR7 CIP2A LRRC8C SUN1 PLXNB3 TECTA IGF1R NPIPB5 ZNF48 SLC26A11 FRMD4A FASN EPS8L2 ARHGDIG ANXA9 IL17RC SYP JPH3 OR2J3 MED13L PRAMEF9 ACAD9 FMN2 SPATA31F1 ABHD15 OR2B6 RASSF4 HSPB1 LTAP1 MRS2 ERBB4 IGSF23 CHM MARK4 ARHGAP17 FOCAD CABIN1 TNFRSF10C SGF29 GNAL MEGF6 BNIP2 SIPA1L3 POLR2A PCDHB10 TUBB8B ADAMTS17 EIF3E ADAM28 NRAP TBC1D8B MTMR11 MAN1A2 GOLGA6A RAB40A MGAT2 GRM4 PHC1 USP38 DPY19L1 TDP2 HCN4 TCF3 LIG1 CACNA2D2 TBC1D9B QRFP COMMD7 CFHR3 BTN3A2 FAT4 CCT8L2 BCL2L11 DGKQ CASZ1 PLAC9 SLC16A11 CD2AP CIC COX7A1 FEZ2 DECR1 FBXO11 MPP3 PIGN PLCE1 KCNB1 PIDD1 MKKS CLPTM1 WDR90 VPS35L PPM1M DENND1C ZP3 SLC5A4 CHRNA5 SMLR1 SHISAL1 KRTAP9-1 NBPF11 CGREF1 RALYL HR MFAP4 VPS13A TOP2A GYG2 MTUS1 RASGRP4 CYP4F22 PCDH11Y UBE3C LRRC56 MET POLQ LAMA3 TEKT2 LAMP2 ADAMTSL4 NEK4 ANKRD1 CKAP2 FRG2B HS6ST2 C20orf173 FANCM RAI14 PHF8 RCN1 DBT SLC17A5 HHEX CCL23 HS6ST1 MALRD1 ZNF831 RNF113A SNX9 ACP6 DTX2 CCDC40 SERPINI1 ADCY8 LMNA SPN EP400 CSF2RA IKBKE C14orf132 MYH7 B3GNT8 POP4 COPS7A ARSH LYPLA2 CACNA1C RNF212B CASKIN1 SRPX2 ATRX CCKBR DNAH9 APOC1 KRT84 ZNF343 REPIN1 FGD4 ITGA10 CAPS2 SLC25A1 SLC25A33 NPR3 RASA4B SPATA7 BCAN METTL16 MEP1B CATSPER3 CYB5B ERO1B OTOF SEC16A ZNF728 TECPR2 PRAG1 TRPM3 RNF4 CCDC154 RAD51 SDCBP FOXP2 SLC22A23 SHISA5 SSX3 SH3BGRL2 HGS RBPJ UIMC1 MBD3 TSEN54 FLG PHLDB3 COL18A1 ABAT TRIM69 TAF7L PLAU HSPG2 EGFL7 ADGRG6 CMSS1 PTPN5 PCBD2 SLC38A7 ZNF417 ST7 GALNT9 FHL1 ULK2 GLUD1 F5 OR4D10 INTS11 HDAC5 SLF2 GLB1 DRD5 APOL1 SULT1A1 CLEC16A COG5 RINT1 E2F3 GSR CNTNAP3B ASXL1 ZNF585A SPATA6 RAD9A CCDC191 RECQL4 DMPK DHX38 NR1D2 KLHDC4 PNCK SLC25A26 KASH5 COL28A1 MRPS28 VEZF1 GRK7 DCP2 VPS8 TNFRSF4 GOLGA8O BLZF1 CLASP2 SIGLEC11 CNGA2 OR2T34 LSAMP GRK2 KRTAP9-2 APOOL CCN5 CD109 TMEM135 ITGA2 SCAMP1 SH3BP5 CCAR1 HEPH CD48 CRISPLD2 POC5 SKIC3 COG7 PLEC DCAF8L1 MAEL CCDC178 TRIM22 CD79A CACNA1G AKNA NBPF15 FOXD1 SUPT20HL1 NACAD ANGPTL5 ZMIZ2 PLEKHM2 PKD1L2 UBA1 OR3A2 BCAT1 TMEM109 MRPS27 MYO1E BCAR1 RYR2 POU3F1 NOTCH2 ZCCHC2 ADRA1A OR14I1 AGBL4 NUFIP1 DHRSX B4GALT7 ZMYM4 BRF1 CHST15 PANX3 MEX3A PPP1R14A TRRAP RNF145 SLC24A1 HBZ LHX3 CHRNB3 SPTLC1 TUSC3 ITGB4 COL24A1 ADAP1 RBMS3 PDPR TCP11L2 AR CREB3L4 DMKN CLEC4G APAF1 VAV2 TEDC1 ZRANB3 DPP10 APRT TTC39A URI1 PAMR1 RHOT2 MUC5B HRNR ATAD3C TBC1D3C MSH4 TSPY8 GIPC2 PFKM MATR3 KIF13A STXBP2 FLG2 PKD1L1 UQCRQ WWC3 NEDD4L BPIFA2 PRR14L C5 RAP1B KRT86 MUC12 RNF111 SETX FOXD4L1 RBM11 RFX5 PTPRR GRIN2A SLC9A9 IL12RB2 ATXN2 ISLR2 FBN1 CENPE MMP17 WASHC1 FTH1 MAP3K15 LRRC14B ZBTB3 WNT16 ADSS2 PHF14 SLC41A3 CHORDC1 C1QTNF6 SPEM2 PCSK9 ANKRD46 RAC1 NPHP4 LARGE2 MCF2L2 PSME4 NDUFAF5 IKZF2 ACSM1 GALNS TRIM64B PIEZO1 ADRA2B CRYBG2 BDKRB1 CRIP1 TADA2A COL6A1 MTR RHD TMEM131L TSACC WDR62 CXCL2 CHERP EIF4G3 SPATA31A1 ATR C11orf91 CYB5R3 ENTPD4 SLC16A7 GGN PCARE HADH PRSS36 MED27 DLGAP1 FOXD4L4 SOS2 ABO PTPRO LEMD1 ANKRD11 MLH1 CAB39 AGRN CSMD3 CACNA1I FN3KRP SLC7A5 LOC102724197 CHD1 FCGBP DMRT3 PCCA SUN3 RNF126 PROSER1 RBL1 FARS2 MCPH1 ABCA1 RHBDL2 CDKN3 NAV1 PLEKHM3 ZBTB47 TRA2A ZDBF2 RYR1 PDE12 FREM1 MBD2 AGBL2 MUC2 SRPK3 MIS18BP1 APOA2 SPATA31C1 RBP7 ZSWIM2 MYO1C MYH6 OSGIN1 PC IFT74 DTNBP1 CLYBL ZC3H4 PTPN6 KRTAP4-8 GSTM5 MYO15A HDGFL2 TNRC18 BCAR3 TLR6 CEBPA BBOF1 AGAP9 NANOS1 BPIFA3 C7orf33 VSX1 SORCS2 OR10V1 PRMT7 KDM4B UPK3B COL23A1 PTPRS BIRC3 MTHFD1L MAD2L1BP MROH7 LETM1 IL5RA FAM186A BRCA2 PTGIS OR10G4 SGIP1 DRC11 DNAI7 FOXE1 IFIT5 PLCZ1 E4F1 ZFP36 SPTBN2 TMEM114 FAT1 KDM6B NRIP1 KCNQ2 CABP1 MOCS1 LRRC72 OLFML1 CCT5 MINDY4 TP53BP1 SCARB1 ABCC2 RIPOR2 USH2A FRG2C SMURF2 UPK1A MYO18A FCRL1 CAMP AKR1C3 ZNF608 NEIL2 GNB5 CELA3A CD247 MLLT3 GALNT5 MUC1 GCKR FAS FAM90A1 NUSAP1 TP53 MADCAM1 MMGT1 ATP8B4 KDM5A IFT20 XKR6 DMRTA2 CDK10 CFAP54 SLC26A1 APOC3 ZDHHC14 PCSK5 OR4K17 APOBEC3G UBE2O UCP1 CSPG4 DGKH EMP1 HSPA9 SPTBN5 GOLGA8R OR52B2 CACNB2 RIMBP3 LRRC37A GAD1 KCNK10 P2RX4 TSPOAP1 AGGF1 VPS41 EDARADD DUSP5 SPATA31A6 GLI2 RFPL4AL1 MAB21L4 ANKRD18B SLC26A4 SPMIP2 DCHS1 KIAA2013 RRM2B ZSWIM6 ADCY5 TNC ALOXE3 OXA1L ABCC9 KLHL29 POTEE FGFBP2 FBXO7 TMEM132B CSF2RB LRRC38 PCDHA2 NFX1 MRPL46 PAK3 WASF2 ADGRA2 NWD1 BAG3 SVEP1 CHST1 SAMD1 MRGPRX1 SP8 MRPL4 HPGD PLEKHG7 NEK10 ZNF528 MTBP TAF1C RNF123 COL11A1 SP9 DNAH12 ABCA13 IFT122 GOLGA4 CYP4B1 PANK2 CASP8 RFX8 METRN TGFBR1 ARID1A IZUMO4 DBN1 CEP131 LMOD3 MNS1 PHACTR4 TLCD3B NOL8 FDFT1 DNM2 FBLN2 HMGXB4 LIMS1 CCZ1 NOX4 HSD17B1 PPA2 HAUS5 VPS37A GRIK2 PTMA ROBO1 CACNA1F CLTCL1 VWF ANKS3 SHANK3 TARS2 SLC6A8 ZSWIM1 DBF4 PITPNM3 MSR1 NID1 MASP2 PRAMEF2 GSPT1 HTR3C IRX4 GARRE1 ERCC4 SKOR2 CNTNAP4 CYP2C18 ZNF217 FBN2 DSG2 CACNG8 AKT2 SLC34A3 COL9A1 POMK OPN3 KMT2B COPS7B HMCN1 TMEM214 CIMAP2 MMAB CDIN1 C11orf65 PTPN2 RGS11 SNX21 EPHA1 OGT CIITA GNPAT SH3RF1 DPP9 CFAP43 LMBR1 TCF4 ZNF43 MAGEB6 C1GALT1C1L GSG1L IHO1 DCAF10 MTMR8 SLC28A1 SHANK2 DMXL2 NBPF14 ZNF479 ALDH6A1 GDAP1L1 NCF1 LTK SDK1 BRINP1 MIA2 CDT1 BCLAF3 ICE1 ABL1 ATP13A2 TRIML1 ENTR1 HOXC11 PTGDR2 ASAH2B NEK11 RB1 FERMT1 TAB2 TCF21 NPHS1 NIF3L1 MED25 PAGE2 FLT3 PASD1 EVL RCBTB1 NLGN2 DYNC2LI1 MTERF3 ZDHHC11 RXFP2 B3GALT6 ZNF76 CNOT2 IDNK BMP8B LRCH2 POTEJ NOC3L RSAD1 OR13C5 CDC25C MIPOL1 ZNF513 ARID4B MAP3K5 FUBP3 CYP1B1 KIF20A DNAH7 FBXO24 SNED1 ERICH5 DISP2 TTN ZNF318 KDM6A CNKSR1 ACADS RALGAPA1 RCN3 MOGS CLRN1 ATPSCKMT DYSF GTF2IRD2 NUDT16 WIF1 PPP2R1B SAR1B NUDCD3 CTNS TAAR6 PXK CCDC120 DROSHA OLIG3 PRAMEF27 OAT KCNC2 GDF1 OTOP3 SRC KLF6 PDCD6 TBC1D30 TUBGCP4 BRD7 CXCL16 NID2 SAMM50 NTN5 TLR4 SLC39A12 NPIPB8 MICB AGBL5 PDE2A DNAH5 MPHOSPH8 SYPL1 ADAM23 HAUS6 DMD ZMYND8 FAM3A CFAP46 FITM2 IFRD2 GARIN3 ARHGEF33 CTAGE15 TMEM65 ZNF543 COL4A5 STAT3 COL9A3 HPS1 ZNF282 DOCK10 PDCL NCOA6 MYO9B

Column: 42003_2022_4073_MOESM4_ESM.xlsx-S10-Data_S10_genes_with_variants_affecting_the_patients_in_the_cluster_with_highest_fraction_of_severe_cases
Caption: “Methods”. We found on average 1130 variants significantly enriched across the five folds (Data **S1**)  Supplementary Data 1-13
Genes (491): ERICH5 APOA2 DTNBP1 HDGFL2 CNKSR1 TMEM143 ECM1 AP3D1 SPATA25 SERPINI1 CXCL2 EPS15 NACAD SYTL2 CASP8 UFM1 PHEX APRT RNF126 RFPL4AL1 USP17L24 SLC5A4 GALNT9 PCBD2 VWA3B KDM6A AGAP9 OTOG ALPG CD101 ZP2 GAK ZNF479 CASZ1 SLC28A1 TRPM3 SLC25A17 FH SHB APOL1 PHC1 KIAA1586 TFAM GGTLC2 DISP2 RRBP1 KRTAP24-1 HEATR1 NPFFR1 ERFE ZSWIM1 GEMIN4 EVL RUNX1 CSF2RB HOXA4 ESPN DENND3 SAR1B BCL2L2 IDH1 DEFB104A OR51G1 FNTA TMEM154 C8orf74 DHX38 TRIM34 VAV2 SLC7A10 SKA3 RALYL SLC41A3 ACAP2 HIP1R METTL16 ARL17A IGF1R ZNF417 LRRC72 TUT7 TCF7L2 KDM5A UPK3B SP8 MAP4K5 ITPKA ZNF543 MS4A15 MEOX2 SHISAL1 CYP21A2 GRIN1 CEP128 TRIM72 GUF1 ANGPT1 OR8G5 GLB1L3 PHF14 OR1N2 USP17L8 ACAT1 DBT MOCS1 ATPSCKMT PWP1 DLX4 EHBP1L1 NUDT4B EXD3 ADRA1A CEP131 SLC26A1 PLCE1 HK2 GABRE CMYA5 NAAA SUN3 DHRSX SDK1 ZNF700 GRM6 POLR2A BCAT1 RGS7 MED27 LSAMP FAM193B NFATC2 PDE12 CHD1 KRABD5 PAOX FEZ2 GFRA4 ZBED3 TEAD2 LTK GARIN5B SLC35G6 LENG8 GALNS HSD17B1 PAGE2 GUCY1B1 NEMP2 FAM90A10 INTU SRARP COBL XPNPEP3 DGKQ SRPX2 DSPP USP47 SLC51A NYAP2 PLEC MUC16 CAPN14 VCX3A TEKT2 ANKRD1 SPATA31A6 MAP3K5 CFAP74 PTN GARIN2 AK9 NBPF6 AR UCP1 FRG2B EPHA3 PLCZ1 ARHGDIG CLCNKB TUSC3 CATSPERD TAL1 SHANK2 MAD2L1BP DCAF17 ZNF875 NPIPB3 LIG1 CHI3L1 OTOP3 TXLNG IST1 RGS16 NPIPB12 COPS6 TACC2 NUTM1 TOP2A TAB2 EGFL7 LIPC GATD1 ZNF727 GFM1 NUP85 TCAF2 CEMIP SYF2 RAN C5orf22 SLC44A5 DPP6 TBC1D24 NUFIP1 ABHD15 LRRC38 COPZ2 MRGPRX4 UNC5B AGGF1 FIG4 ZMIZ1 CCDC154 TMEM255B PTGIS NHERF2 PEPD RPL10A HMCN1 KNG1 PHKA1 STXBP2 RPS6KA3 DNAI3 BPIFA3 ZNF728 ATP6V0A4 DEF8 TMEM135 C20orf96 ZNF98 PFDN5 CHORDC1 NPIPB5 DMRTA2 DRD4 OR4E1 RINT1 GKAP1 SYPL1 FAM186A LEPR DHDDS LYG2 URI1 ADSS2 SELPLG TRIOBP LOC102724159 DPH1 NHSL3 IFFO2 KRT13 NOS1AP CD247 CPS1 C14orf132 WDR36 ACSM2A MAPK8IP1 ZNF880 SLC24A1 LMNA ALOX12B POLG DCC LEMD1 ASIC2 FN3KRP RBM12B GSTM5 SPATA31E1 MPEG1 C1GALT1C1L FAM3C GDF7 CYP46A1 LYPLA2 RGS11 LRP1B OR4D10 LIAT1 FREM1 SOX5 MAGEC1 MED15 VCX3B PALB2 CLCA1 SUN1 SLC3A2 DBNDD1 NRAP FRMD6 AKR1C3 SOCS2 ZSWIM2 DRC2 ELOVL3 BCAR3 ZNF48 PLEKHM3 CHRNA4 ATL2 SMAD3 PROSER1 MAP1B MPDZ MAEL TTR LTF ARHGDIB TBC1D8B SERPINF1 RNF207 KCNQ5 PAK3 FAM86B2 UTP14A GNA12 ANKRD18B MRPL22 ACP6 USP17L10 FAT4 PRAMEF10 TNRC18 RABGEF1 TSPAN17 TECTA TRPM4 THRB CYB5B ZNF320 TPI1 SNED1 SPINT2 COL2A1 ZFYVE26 BIRC3 NBPF10 CCDC40 NIPBL NF1 BNIP2 MUC12 TRDMT1 APOB DENND4B ZNF215 ZRANB3 AGAP3 COL6A1 ZZEF1 PANX3 DOCK10 G6PD FBN2 LARP4 KCNB1 MRGPRX1 TENM3 DMD RBM23 ZNF585A LMBR1 CHD5 VPS41 CACNA1S ZNF596 SLC5A11 ABCA13 COG7 PTPRH ZNF343 ZNF667 SOX4 CRISPLD2 DDX55 KIF19 NUTM2E SPTA1 BLZF1 RYR2 DCTN5 GDF1 OR4K17 AGPAT2 FOXD4L1 USP11 ZDHHC11 DPPA4 FANCA TRIM64B ZNF304 SGCA ZAN SLC38A7 RNF111 PCSK5 C7orf33 EPB41L4A CFAP46 EML2 SC5D ZNF804B FGF12 PDE4A MUC5B ANKRD11 ZNF587 DRC8 CACNA1G CNTFR SLC18B1 IL17RC RYK CCAR1 BMAL1 XBP1 FBXO7 ADGRA1 CLIP2 MYBBP1A SLC2A9 FANCI MYBPC1 UBE2D1 SECISBP2L ADGRE5 GARRE1 ADAM28 ADAM33 SCAF8 B4GALT7 SKIC3 CD48 HAUS5 TCERG1L RENBP CDH4 NPDC1 RYR1 ANKRD36 STAG3 DAP3 MYH14 HR UVSSA MARK4 SYNE1 IFT74 ZNF439 COL4A4 TSPY10 COPS7B ATG12 SP9 WWOX ETFA KIAA2012 ASAH2B DCP2 PWWP2A TRIM64 ATP8B1 C1QTNF6 PROKR2 CD177 ANKRD36B ERCC4 NPAS2 ATG3 CXCL16 VSIG2 PHACTR4 METRN CHL1 MTMR3 FAM110C STAT3

Column: 42003_2022_4073_MOESM4_ESM.xlsx-S12-Unnamed_15
Caption: “Methods”. We found on average 1130 variants significantly enriched across the five folds (Data **S1**)  Supplementary Data 1-13
Genes (1090): ZNF99 LRRC56 COL4A3 PDCD6 MYBPC1 PLAU QRFP ZC3H18 MAPK13 ADGRE1 ZFHX3 RTEL1 CYLC2 PTPN2 OXA1L AGRN CD2BP2 FURIN ZNF76 GEMIN4 KDM5A ZNF320 KCNB1 CUL9 CCZ1 ZBTB47 MROH7 SLC26A11 ATP8B1 SLC28A1 SMPDL3A POLG CACNA1H GNB5 KCNG4 ZNF880 CRYBA1 MAB21L4 ZBP1 SMARCA4 SSBP2 ZC3H4 TSACC GDAP1L1 ZNF700 SPTBN2 CDK10 PIDD1 ZFYVE26 FBN2 DNAH2 SENP5 SYNE1 CSF2RB ZAN MAP1A PKM CFAP46 PTPRO TAF7L TAF1C ZNF675 CHRNE GAD1 BRWD3 EBF1 PHF8 SETX DDX55 DCP2 TRIM69 MYO1C SLC26A1 GJA1 KNG1 VIPR2 LIPI IDNK SLC5A11 TAF1B TNRC18 AGAP1 RNF186 POC5 ZNF646 DISP2 TM4SF19 PCDHGA8 FOCAD TFEC ZNF469 ATRX TLR6 ATP5IF1 IKBKE GALNS BMPER NUTM2F IST1 ASXL1 ERFE LMTK2 PCARE CHRNA4 SPATC1L C7orf33 SPATA7 LRRC38 ABCA13 TRIM42 TTN JAZF1 IFT22 CD99L2 DAP3 FARS2 REV3L TGM4 DPP6 TNC SLC18B1 MICB FHAD1 CLEC16A CFAP54 SH3BP5 SMOC1 LLGL2 TAAR6 AEBP1 ANGPTL5 GCKR ABCC4 STX7 FRY PCDHB7 IL5RA TRPM2 APCDD1 SLC6A13 RAI1 FDFT1 SURF1 FSIP2 DMRT3 ADAMTSL4 DLGAP1 POLRMT PPARGC1B OR13C5 PRRC2B XRCC3 CCL8 CEP112 FAM86B2 COL18A1 CD164 ENKD1 COG7 LAMP2 IZUMO4 GRK4 COL2A1 REPIN1 NUP153 RYR1 PIEZO1 PTPRH TNFRSF10C FANCA CRAT ZNF439 LUC7L3 FCRL1 FGD4 MRPL51 SYTL2 LILRA4 CFAP44 TEX38 ARHGDIB RCN3 USP38 RCN1 OR4D10 RAB28 ATP6V1F VSIG4 RBP7 HPR ASIC2 LIN9 ZCCHC2 RP1L1 MPP2 POU2F2 PDE12 SYDE2 CASZ1 SLC24A3 BNIPL FAF1 LIG1 TENM3 DRD4 FOXG1 ASCC1 ASPM MYO15B PSD4 RBM33 PWWP2A TLCD3B CAMP DDX49 NFX1 ZBTB3 PPP2R1B ROBO3 NYAP2 MYO1E TTC12 LAMA5 MUC16 ZDBF2 PRTFDC1 VPS13A BPIFA3 CLYBL EBNA1BP2 CIP2A EXD3 RPS23 MPEG1 CYB5R5 APOC1 TMEM132C EXOC6 FRMD1 NUP85 SPTBN5 EML2 TAGAP CCDC154 CD207 KNDC1 NPDC1 AGPAT2 KCNQ2 PWP1 COPS7A HSPG2 URI1 GABRE ZNF839 ARSH COL13A1 CATSPERD CRB2 BPIFA2 ITK SHISAL1 GGN JPH3 ADCY4 ANKMY1 MAGEB16 LIPC PCNX2 VAMP5 NDUFAF1 IQSEC2 SULT1A1 RHPN2 NFE2L2 OSBPL9 TCAF2 AGAP9 IL12RB2 PDIA2 SLC9A9 KCNC2 IHO1 MAPRE3 MEGF6 WWOX ALDH6A1 PHLDB3 LECT2 PEPD RNF212B KIF1C FAM193B AP3B1 NLGN3 CLIP2 VPS13C WDFY2 MYO15A SLC16A11 OR2M7 ABCA1 BLTP2 C1QTNF6 ZSWIM1 SH3RF1 EPHA10 SCAF8 LRRC8C FAM186B KIF6 SLF2 MNX1 RPL10A OR4K17 PLEKHG7 ALPP GNA12 GPC1 SLC26A4 CHL1 LAMB3 TMEM79 SELPLG BTN2A2 CYP4B1 MALRD1 EIF3J POP4 ANKRD18B CHADL ZMIZ2 RFX8 ATR ESPN ECM1 TLR4 ZNF79 ZMIZ1 ZNF418 VLDLR MARCHF7 SLC25A1 PIGN RAB34 MMGT1 LRRC43 RGS16 EPS15 MTRR SH3BP2 ACSM2A SOCS2 MAGIX FBN3 CHST1 GPI PRSS36 MTMR8 PCTP IL6 ARHGEF33 BCAT1 PLXNB3 CAPN14 FAS SLC7A10 APOOL SLC7A5 TRPC6 TRAPPC9 HSD17B1 PMS2 DYRK4 USH2A MAP2K3 MON2 ZNF875 ALDH4A1 BLTP1 PRAG1 CHTF18 OR2J3 E2F3 ADGRE2 AGAP3 USP2 SCNN1D KATNB1 CCL23 ERMP1 DNASE1 RBMS3 SLC5A4 ATP13A2 SFI1 CEP41 DBF4 FZD9 HHEX APAF1 TUBA8 ERBB4 MNS1 ANKS3 SPMAP2L KCNQ5 AMPD3 ACP6 GARIN1A MTUS1 TMEM143 NXPE2 LMOD3 MSH4 SGSM2 ATP6V1B1 ZFP36 CCDC175 SLC17A9 PTPN5 SEPTIN5 ATP8B4 OFD1 SIDT1 DUOX2 DENND1C ADAM28 RFX5 HPD ARSL CEP131 ANKRD26 FERMT1 NWD1 SRARP INTS11 COL4A4 CACNA2D3 KDM4B NRIP3 GTF3C5 CRYZL1 MYO18A ZNF692 COL28A1 ACSM6 GAN SULT1C2 PTPRR CRELD2 RIPOR2 OR52B2 SIPA1L1 FITM2 PDLIM3 ABCC2 SVEP1 BMAL1 KLK3 MLH1 POMC LYPD3 CD247 CDC25C CYP2A7 TARS2 CDH23 TRIM22 ME1 TBC1D30 NOTCH3 ARHGEF6 IGSF5 PRDM9 PPP1R14A NPHS1 TMEM65 OR1K1 AR PSMB11 ABHD15 TSPAN17 ANKRD11 ZNF608 WASF2 PC SHC3 AFAP1L1 GNPAT HDGFL2 MRS2 BCL2L2 LIMS1 AOAH RNF207 MEP1B TRPM4 ERO1B LRRC23 DMRT1 SCAPER PYGO1 HAUS6 CACNA1G TBCD CCN5 NRBP2 ADCY10 CLEC18A OLFML1 ART5 SERPINE2 NT5C3A LENG8 OR10G4 CES1 CYB5R2 IGSF9B MIPOL1 HK2 TRPV4 PANX3 ARMH4 RPL22L1 CYP4F8 NCKAP5 TLK1 DBNDD1 MCPH1 VWA3A NME4 C5orf22 MAOA WNK1 GARIN3 PDHA2 FANCL OR8G5 G2E3 OR2B6 CD2AP CELSR2 RAB38 AP3D1 SRD5A1 SHC2 PI4K2A NEU3 LRP1B ARHGEF18 SNX9 TEDC1 ZNF274 BCAM NUTM1 CNGA2 ABCC9 FAM186A RYK SLC11A1 POTEF RCC1L HOXA4 SRC TXLNG LETM1 CFAP92 FBXO24 TAB2 ACADS ASB13 TCEAL6 PDILT ADRA1A IFIT5 C5 VRTN MCM6 SLC16A7 HAUS8 PHACTR4 TASOR2 SLC47A2 NTN5 SYPL1 CBLIF ADCY8 CRISP2 BBS4 ISLR2 MAGEE1 UFL1 LYST TNFRSF4 GRK7 APOL4 KRTAP24-1 VPS8 NLRC3 MS4A13 PASK NID2 RNF213 IQCF1 DCLK3 TARBP1 ELOVL3 EPB41 AKT2 NEK10 IPO11 POTEE ARHGAP17 MMS19 NELL2 PLEK CACNA1S HEATR1 ZNF543 COL7A1 TCERG1L TACC2 VPS41 EIF2B4 OR5F1 EXOSC6 CASKIN1 HNF1A SPEM2 RGS7 APOBEC3G GFRA4 RXFP2 ITPKA SUPT20HL2 DPH1 RUNX1 PRMT7 NCEH1 RNF151 MTERF3 KIAA1614 HEXA ACSM1 AGL NDUFA10 TMPRSS3 KIAA1586 CASP9 CATSPER3 FAM163A IL17RC TFAM SLC35G6 SLC5A3 RHCE ZNF318 OPN3 SLC38A6 MRPL22 LTAP1 KCNIP2 MAP1B DMD C16orf96 INAVA CRPPA OTOG B4GALNT3 CLEC4G BLZF1 XPO4 ABCA6 SACS SPATA25 AKR1C3 MAP2K7 PIK3CG PCSK5 DYSF PFKFB4 NELL1 FHL1 CSF1R SLC35A2 ANXA9 DOK7 CDH4 CLCA1 NRAP APBA2 HMCN1 SCN11A SPINT2 ANGPT1 PHC1 NEIL3 EXOSC10 CIMIP2C EGLN1 HGS ALPG ANGPTL6 MPDZ IRAK2 ADAP1 REL MAP3K15 RRM2B SOS2 SLC41A3 THEM4 ATP6V0A2 ANKRD65 FRMPD1 RBM12B MET IDH1 ZNF638 FBXL4 TRIM64B MRPS27 CFAP97 GRTP1 WFIKKN2 ACSM3 C7orf57 GCSH RPGR DCHS2 FLG LCAT ALAS2 RRBP1 METRN TUBGCP4 KANK2 LTBP1 LACC1 INF2 BMP5 MISP CD109 LTK MAGEA11 CDH2 KIF20A CHI3L1 SEC16A CPAMD8 PLCG2 F5 CFAP74 ADGRA1 NUDT16 GARRE1 RASSF4 DNMBP MYPN SLC24A2 COQ8A NUAK2 RNF103 SLC44A5 PRR23C CCDC40 SLC6A2 SIX4 TMEM214 ADAMTS17 PTPRQ TCF3 IQGAP2 HPGD KRABD5 WDR35 DPPA4 MUC2 WWC3 CCM2 TECPR2 DNAH1 GLB1 TPM1 CXCL2 SART3 MASP1 OR1N2 SIPA1L3 DGKH PSD3 RNF181 CSMD3 BCAN NEIL2 ZNF41 MYH7 OBSCN NPHP4 MYBBP1A WDR62 RINT1 MINDY4 SDK1 DRC2 EPS8L2 PSG6 SH2B1 SMLR1 OTOP3 IFT140 ABO SLC17A5 ALOX12B OLIG3 GTF3C6 ST7 FOXD3 UBE3C CNKSR1 TRPM1 MLKL ALG10B MAP2 ATM GRM4 CACNA1C GLI2 NLGN2 TBC1D24 EPRS1 CCDC83 CD177 PCCA TMCO2 CHCHD3 TSPAN32 TRAK1 MICAL3 ACAD9 C1orf116 MAD2L1BP VWA5B1 SYNPO NR5A1 ZNF585A NOP9 ZP3 INTS6 CTNS RAPSN UTP14A PARVB PLEC FN3KRP PPA2 SLC15A1 GDF9 LIPK SYTL5 RIN3 STMN3 CMYA5 C2CD3 P2RX4 CCDC80 CKAP2 ZNF586 ZNF804B ADCY5 COMP TMEM109 GANC ZNF786 CYP2C18 USP28 OR1J2 DOCK10 STRA6 MYO5A H1-5 BAG3 TEAD2 AHSP LEMD1 UPK1A PPDPFL AGAP6 ZNF442 ZNF43 ATP6V0B DHX38 CYP1B1 TUSC3 MYO16 MAGEC1 TBL3 ZNF98 BOC CTTN PTGS1 BRF1 DRD5 AKNA SERPINA1 DHX57 TMEM131L APRT C11orf65 COL20A1 IGF1R NOC3L C14orf132 SOX1 SGCA OSBPL1A PLCE1 IRAK4 XPNPEP3 ERICH5 NPFFR1 SPATA6 PHLDB1 DNAH9 GAK PITPNM3 PASD1 OR56B4 HOXD8 BGN ADRA2B SHANK2 ADGRA2 SH3KBP1 BCAR3 FGF22 IFRD2 EVL FH FRG2B ATG12 DCTN2 C1orf21 MAP3K5 GLUD1 SLC43A1 SYF2 LARP4 PCDHB10 RCBTB1 TECTA CDT1 DLGAP5 RHOT2 LIPT1 BNIP2 CACNB2 EIF4G3 IRAK3 SIAE ASCC2 ZNF260 DCHS1 SLC39A11 PRDM2 CAVIN3 GRIN2A CFAP100 DEF8 ZNF727 CCDC39 CIMIP5 PTMA KIAA2012 HES3 AGGF1 PRKAG3 SLC25A23 RNF126 ZNF831 RAD51AP1 CFL2 ZNF667 ZNF93 CYP21A2 SERPINB10 TTR C1GALT1C1L NHS ATP5F1A MUC5B NKX1-1 CLSTN3 SQOR GUCY1B1 USP47 OTOF IFT122 MS4A15 ZNF587 ZNF57 PODN TPSB2 NRIP2 SPHKAP LYRM2 MAEL ANO4 RPE65 NPAT UFM1 PDPR CATSPER4 SLC9C1 ABCG5 DRC11 LOC728392 MUC17 ZNF479 SOX4 OR4C46 TGM7 SNX10 ZNF217 PAMR1 RALGAPA1 ATG5 SPATA31E1 ZNF257 LHX3 BRINP1 HTR3C YES1 RNF113A GUCY2F ATP6V0A4 RASGRP4 CPZ ZNF728 CYP4F12 TRIT1 FBLN2 FGFR3 MKKS OR10A5 SMIM24 SPN NRIP1 MINK1 CCHCR1 TRIML1 SHB SERPINI1 RBM46 KIRREL1 SC5D PALB2 GSTM5 SECISBP2L CARS2 LHPP NACA POLQ PLEKHG3 ZNF304 TENM4 DNAI3 IMPACT PTPN13 GOLGA6L9 SRPX2 SPMIP2 PHKA2 ZNF343 MASP2 TDP2 DNAH7 CLTCL1 INA GRAMD4 TRIOBP TP53BP1 CC2D2B CPNE5 MXRA5 SMPDL3B DCTN5 USP35 MOGS
